Paper: PMC8454526
Source: Rummagene, which extracts columns of genes from supplementary tables. Genes are given as human symbols even where the study used another organism, and not in the table's order.

Column: ijgm-14-5675.nxml--Gene_Markers
Caption: via the GEPIA database, and the results similar to those from the TIMER database (**Table 5**)  Correlation Analysis Between IRF3 and Relate Genes and Markers of Treg Cells and Exhausted T Cells in GEPIA DatabaseNormalp-valueFOXP3CCR8STAT5BTGFB1PDCD1CTLA4LAG3HAVCR2GZMB
Genes (9): CCR8 CTLA4 FOXP3 GZMB HAVCR2 LAG3 PDCD1 STAT5B TGFB1
